Paper: PMC8764839
Source: Rummagene, which extracts columns of genes from supplementary tables. Genes are given as human symbols even where the study used another organism, and not in the table's order.

Column: 12885_2021_9166_MOESM1_ESM.docx-0-Gene
Caption: OS, eight DEGs related to ferroptosis were finally identified closely related to OS, including NF**S1**  Additional file 1: Supplementary Table S1. Main functions and researches of genes identified in the prognosis signatures#
Genes (18): ACSL3, ATG7, CAMK2D, CAMK2G, CASP1, FADD, G6PD, H2AC14, HMGB1, IFNAR2, MAP1LC3C, NFS1, PTGS2, PYGB, SLC3A2, STAT1, STAT5B, VDAC2
